Gene lists read by software from the paper's tables and supplementary files (Rummagene). Names were converted to human gene symbols, whatever the organism studied; row order is not kept.

Genes (13): ACKR3, CXCL1, CXCL2, CXCL3, FOS, FOSB, IL18R1, IL1RAP, IL33, IL33R, IL4R, IL6, NR4A1
Column: Data_Sheet_1.docx-0-Gene

Genes (12): ACKR3, CXCL1, CXCL2, CXCL3, FOS, FOSB, IL18R1, IL33, IL33R, IL4R, IL6, NR4A1
Column: Data_Sheet_1.docx-0-IL1RAP

Paper: PMC12884399
